Paper: PMC9301876 (part 1 of 5)
Source: Rummagene, which extracts columns of genes from supplementary tables. Genes are given as human symbols even where the study used another organism, and not in the table's order.

Column: mmc2.xlsx-Glomerulus_Vascular_cluster-Dataset_S1_Markers_of_non-immune_cell_clusters_from_12_samples_Related_to_Figure_1
Caption: BHD-associated kidney cancer might have originated from collecting duct (Figures 1E and S1D–S1F and **Dataset S1**)  Dataset S1. Markers of nonimmune cell clusters from 12 samples, related to Figure 1
Genes (835): CCDC85B, GDF15, UQCRC1, SPINT2, TRIR, GPI, SH3GLB1, ARLN, ITGB1, TFCP2L1, PMP22, RPL30, LPP, PSAP, CYYR1, DYNC1LI2, ACO2, BEX3, LRRFIP1, FN1, ADGRF5, RPL29, MTUS1, STAT3, RNASE1, RAB2A, TPM1, CLEC2B, MPC1, GNB2, PCBD1, RSF1, COL6A1, BMPR2, LMO7, ARHGAP18, ATP5F1B, SWAP70, MIF, GINM1, SP100, BBLN, ETS1, NFIB, MEF2A, CD99, CCND1, MYL12A, RPS6, ID2, EPAS1, UBB, LGALS3, HNRNPA3, RPS23, PODXL, GLRX, COXFA4, ANXA4, DIPK2B, MT-ND3, HSPG2, SUMO1, DOCK9, DST, GNAQ, PPDPF, SPTBN1, DDX3X, ANP32B, ANXA5, ARID4B, BRK1, SDCBP, NFE2L1, YWHAH, ETS2, RHOA, NUCB2, MSI2, CAV2, CSNK1A1, RPL11, HLA-C, PKM, TSTD1, PCDH17, SON, NOSTRIN, EFNB2, NASP, CAVIN1, PCMTD1, LEPROT, SRRM1, RBP7, MPZL2, ARHGDIB, IGF2R, LUZP1, JMJD1C, CAMK2N1, H2AZ1, IVNS1ABP, C12orf57, CBR1, MRPS6, HADHB, TPM4, STC1, UACA, MT-ND5, HSPE1, BNIP2, ATP5ME, FXYD5, HNRNPH1, NFKBIA, CYCS, CKB, ARL6IP5, HSF1, DNAJC1, DDIT4, MT1X, CHCHD10, PTPRB, NAA10, PRSS23, PFN2, DUSP1, KDR, HNRNPA2B1, ATP5MG, CCL14, CCDC50, ARGLU1, RPLP0, YWHAB, DPYSL2, PTPN12, GNAI2, ATP1B3, ATP6AP2, ACAA2, NDUFA10, LIMA1, CAST, SUMO2, NRP1, VIM, FYN, ID3, TJP1, RAP1A, LMO2, PLK2, ATP5PO, MRFAP1, RBM47, SGK1, NAP1L1, COX5A, IFITM3, AAK1, H3-3A, CLIC4, TRIM2, MT-ND4, PALM2AKAP2, CDK2AP1, PDIA3, GNAS, CPVL, ATRX, POMP, SET, CAT, GLS, PDHA1, SPRY1, TERF2IP, QKI, SLC3A1, SERINC3, RAPGEF5, IK, HERPUD1, SUCLG1, MT-ND2, UHMK1, MET, DLC1, AQP6, SRSF7, PECAM1, PLVAP, EVA1B, AHNAK, VCP, PPARGC1A, DEFB1, ST3GAL4, GABARAPL2, PSMA6, DHRS7, ANXA1, RBM3, TPM3, TGM2, ELOC, KIAA1191, SRP14, PICALM, LGMN, COX7A2, GPX4, SH3BP5, ARHGAP29, APOE, TCEAL4, TMEM255A, ARPC3, CTDSPL, C12orf75, ESM1, SLC25A5, PLAAT4, CALCRL, TMEM50A, ADI1, MMRN2, IGFBP4, UQCRFS1, SERINC1, PFN1, DNAJC3, TCF4, RPL32, SEC14L1, ADGRG1, DBI, PPP1R14B, SNRK, ANKRD11, GNB1, PSMB1, CDC50A, SLK, RPS15A, TLN1, ATP5F1A, TMEM213, PARP14, GASK1B, CAVIN3, HNRNPM, KLF2, HES1, WIPI2, FCGRT, SOCS3, RBM8A, TCIM, CLU, RAMP3, SH3BGRL, TSC22D1, GPNMB, XRCC5, AKAP13, PSME2, CAP1, SLC25A3, SNU13, ICAM2, CYC1, REEP3, MOB1B, APOLD1, GUK1, TMOD3, RPL34, FABP3, MT-CO2, ARPC5, KRT8, PSMA4, RPS7, NHERF2, COX8A, MICOS10, ATP6V1D, LAMTOR5, NFIA, EGFL7, VAMP5, RTN4, CALCOCO2, ANXA2, RBMS1, GJA1, ESAM, MAP4K4, NPEPPS, SLCO2A1, DEK, DYNLL1, CPD, FIS1, TMEM88, PERP, SRGN, HSD11B2, EMP1, AP2S1, ARPC2, RRAGD, TMEM204, PRMT1, PAK2, PPIG, IFI16, VEGFB, CDH5, RGCC, UBE2D2, NEDD4L, IL32, HLA-B, RABAC1, RAP1B, CHURC1, BCAM, FXYD2, MT-ND1, RAC1, TSPAN5, CRIM1, CPXM2, ADGRL4, ASAP1, CRYL1, VWA1, OCIAD2, CLNK, SDHA, NPC2, SELENOK, PTGES3, FNIP2, CDH16, TGFBR2, IFI27, COBLL1, PCM1, EMCN, HSPA9, GOLIM4, SLC16A7, KLK1, ZEB1, PIK3R3, ATP6V0A4, CISD1, ROBO4, ATP6V1A, ISG15, CA2, MUC1, F2R, FAM162A, PINK1, CTSL, CDC42, CMBL, RPL10, MAP4, CPEB4, ID1, SKIL, PHYH, MAN2A1, TSPAN7, CYFIP2, YBX1, PLPP3, COX5B, PDLIM1, SIVA1, HLA-DPA1, TMBIM4, MYL6, ACTB, PLAT, PRCP, SDC4, HEG1, ECE1, DDX46, EID1, ELK3, ACADVL, RAB11A, NCOA7, HSPA8, JAK1, GMFG, UQCR11, PYURF, GBP4, MORF4L1, H1-10, GYPC, IDH2, CAVIN2, IL6ST, HLA-DRB1, SPARCL1, GIMAP4, ACTN4, HTRA1, CALM1, FTH1, RPL19, GABARAPL1, SERPINB6, CRYAB, FARP1, MARCKS, RAMP2, RPS25, RAB7A, WDR83OS, TPT1, SLC18A2, CTNNB1, RHOC, UBE2V1, WASF2, CD24, LRRC32, COA3, IFITM2, TUBA1A, PNRC1, CA12, SDHC, FOS, UQCRH, HNRNPD, IGFBP7, IFI30, AIG1, PRKAG2, PLEKHJ1, YBX3, SELENOW, CALD1, GPX3, RTRAF, CXXC5, SPARC, PCNX4, IGFBP5, SLC38A1, MARCKSL1, BNIP3, LIMCH1, RPL15, YY1, MT-ATP6, TCEAL9, RNF7, CDC37, CAV1, UBXN4, SLC5A3, DYNLT3, MRPL41, NUPR1, SRSF3, PALMD, NEDD8, HACD3, MPHOSPH8, S100A10, A2M, TMEM101, PEBP1, AP1S2, GSN, MGST2, UQCRQ, TMEM35B, G0S2, DSTN, COL4A1, UBC, ATP1B1, DNAJA1, PLCG2, RFLNB, RRAS, UQCR10, TSC22D3, RPL26, INSR, MACF1, SELENOM, KIF5B, ATP5MC3, HLA-DPB1, CEBPD, PTTG1IP, CAPNS1, AHCYL1, ARRDC3, LDHB, SOD2, PPFIBP1, ZFP36, NFE2L2, PEA15, CCPG1, HLA-DMA, GIMAP1, PTPRG, YWHAE, SLC25A4, FDPS, MMP24OS, COX7C, MAGED2, COX7B, PTMA, BSG, TMSB4X, PPIB, RPS18, TIMP1, C11orf96, EDF1, GIMAP7, DNAJC8, YES1, CYB5R3, DAD1, ROCK1, MT-CO1, S100A6, PLOD2, JUND, MYH9, NDUFS1, ACSL1, PGRMC2, RRBP1, SLC25A39, MAP1LC3B, SRSF4, RETREG1, RILPL2, DDX24, ENG, CYBA, MT-CYB, EMP2, BTF3, CHMP3, ATP6V0D2, RPL27A, SYF2, ITGA6, HNRNPK, ARPC1B, ATP5F1D, COL6A2, ECSCR, NUCKS1, CALU, EIF4G2, DUSP6, ZFP36L2, EDNRB, SNRPB, CTNNA1, OSBPL1A, MEIS2, GIMAP5, CLEC14A, RDX, FLT1, SLC25A6, SCAND1, ARF1, UTRN, PDXK, CNBP, TAGLN2, BACE2, FCN3, TXN, SPCS3, STOM, CD81, CD9, NDUFB2, AQP1, ISCU, BCAP31, HYAL2, EEF1D, RPLP2, TMEM219, GADD45GIP1, ACTR2, ASAH1, COMTD1, SERPINH1, MAL, ATP5MC1, ARHGEF12, COX4I1, PSME1, UBXN1, GCSH, HLA-A, SH3BGRL3, ATP5MK, CD93, NDUFS8, DUT, ATP6V0B, CHPT1, JUNB, PTGER3, CD59, SULT1C2, KTN1, GNG10, ATP1A1, IFNGR1, ESRRA, CYSTM1, MRPS5, RPL13, VDAC1, CHMP5, MCAM, B2M, DNPH1, DDX5, HLA-E, SLFN5, TMEM106C, ATP6V0C, PLPP1, MPC2, CLIC1, OGDHL, TACC1, TM4SF18, RPS9, CTSA, VAMP8, PSMB8, NBDY, ENO1, EZR, VEGFA, KLF3, MGAT4B, BLVRB, S1PR1, ROCK2, NNT, CFL1, IFI6, APP, PLSCR1, COL4A2, HLA-F, LAMP2, RTF1, RAB13, PSMA3, KMT2E, MT-ND4L, GOT1, IER2, PVALB, PSIP1, PLEKHB2, H3-3B, ECHS1, LMNA, NUCLEOLIN, CD63, VGLL4, KRT18, TMSB10, KLF9, CRIP2, RPL18A, SELENOF, CAPZB, SEPTIN7, RBM17, BTG1, ACTG1, GNG11, YWHAQ, TUBA1B, PSMA7, AP2M1, S100A16, SELENOH, WWTR1, ITM2A, PCCA, RNF213, ITGA1, ERH, WSB1, PSMB9, LITAF, PSMB6, TBC1D14, BCAP29, RPS27A, GOLM1, SEC62, IRF2BP2, RAB5C, TBCB, CD74, CARHSP1, ITM2B, MYL12B, PPP1CB, COPRS, BZW1, MEF2C, SOX18, IMPA2, PTMS, EFNA1, SBDS, TM4SF1, KIF21A, ECI1, FAM177A1, RHOB, ALDH1A1, SUB1, PIK3C2A, SLC20A1, SLC35F5, TSPAN14, MGP, SCIN, FAU, ARL2, TTC3, LGALS3BP, NOTCH4, EHD4, LIFR, RPS3, VDAC2, CHMP2A, MTDH, BST2, CTSD, RPS13, EIF2S2, GSTO1, CLDN5, EPCAM, DSG2, TNFSF10, PHACTR2, PAIP2, THY1, ELF1, HLA-DRA, SEM1, C11orf58, MDH1, VWF, NPDC1, JCAD, HMGB1, ADIRF, ACAT1, FKBP1A, NDUFAF8, EIF4A1, MSN, CNN3, GSTM3, SPP1, COX6A1, PIM3, TIMP3, NDUFA12, SSB, SEPTIN2, TIMP2, GRB10, NAA38, HSPD1, FAM167B, PMVK, DDT, VMP1, MXD4, PLS3, SNX3, METRNL, CD34, CFLAR, GHITM, ZNHIT1, SERBP1, MT-CO3, EPS8, PRRC2C, LDB2, FTL, ITPR2, UQCRC2, LGALS1, PDGFD

Column: mmc2.xlsx-Proximal_tubule_cluster-Dataset_S1_Markers_of_non-immune_cell_clusters_from_12_samples_Related_to_Figure_1
Genes (745): SAT2, CRYAB, VPS13C, UHMK1, HSPD1, NDUFB2, SSR2, FTH1, IL6ST, INSR, SH3YL1, LITAF, HLA-F, UQCRB, DSTN, EPS8, SPCS1, QPRT, MSN, SOD1, SDHD, SLC16A9, PCCA, REXO2, HLA-C, RPS19, PNN, CAV2, IQGAP1, SUCLG1, BNIP3, CALM2, ZFP36L1, CD59, METRNL, MGP, MT-ND4, ECI2, RAB11A, NIPSNAP2, SYPL1, KHK, BLVRB, EIF4A1, ARL6IP4, SELENOM, PTBP3, TMED2, NDFIP1, ACADM, ZBTB38, VAPA, CRYL1, HSD11B2, PDIA6, ASS1, CLIC1, RPL13, APLP2, CYBA, SRSF11, BBOX1, PTH1R, POLR2L, MGST3, YBX3, WSB1, KRTCAP2, CDC50A, KLK1, RBP5, HIF1A, HERPUD1, MRPL57, CPD, METTL9, ADH5, ALDH1A1, JMJD1C, ARID1B, MT-ATP8, NDUFA1, SLC5A3, ANXA11, GTF2I, AGMAT, PCSK1N, VDAC2, NAT8, LRRFIP1, ARHGAP5, PRCP, CCNI, PSAP, SELENOS, PEBP1, ACAT1, BACE2, SEC11A, AAK1, ENO1, TACC1, DST, SEPTIN7, CTDSPL, HSF1, DBI, CPVL, TPM1, PPFIBP1, SEPHS2, BCAP31, EEF2, ARMCX3, HSP90AB1, AHCYL1, UBL5, ECHS1, TPM3, RNF213, GHITM, BHMT2, CCDC50, RTN4, RPS11, APOE, PRDX1, HEXA, RNF181, DDX5, SF3B1, COL6A1, SRI, NDUFC1, WDR1, COL6A2, ARGLU1, RER1, SERPINB6, EIF3A, BEX3, PDZK1, SON, TAGLN2, SLC20A1, LAMP1, TMBIM4, NDUFB3, TMEM176A, CYFIP2, NFIA, RPS20, ATP5PF, ADGRF5, FABP1, CALM1, CD9, CCDC47, GATM, CPEB4, AKAP9, GABARAPL1, NPEPPS, TPR, CNN3, PNRC1, NDUFA11, MT-CO3, FOXP1, COX7A2, PLEKHA1, ACAA1, RPS29, FXYD2, SH3BGRL3, ALB, SPPL2A, DECR1, ADI1, ITGA6, PPP1CB, NME2, DHRS7, PPIC, TRAM1, LAMTOR5, NDUFA3, NDUFA2, MCFD2, ATP6V0B, HLA-B, NCOR1, CDH16, DSG2, MDH1, KDELR1, NDUFS7, MPC2, NDUFS8, SLC18A2, GLYATL1, COBLL1, ITGB1, SRSF7, MYL12A, NCKAP1, TSPAN5, HP1BP3, RPL21, UBXN4, CYB5R3, GSN, WNK1, ACSM2B, ARPC2, UBE2I, ANKRD12, ATP6AP2, SLC13A1, B2M, MT-ATP6, HECTD1, AHNAK, NPR3, TXN, ETFB, CTSH, HLA-DRA, JUND, CUBN, N4BP2L2, TINAGL1, TMEM123, RPS25, UGT2B7, DNAJC3, SAP18, TSPO, AQP6, NAP1L1, PHYH, GPX4, IAH1, KLF6, RPL18, GSTM3, SULT1C2, HSPE1, CD63, SMIM24, IFITM3, TXNDC17, SELENOP, GOT1, RBM39, PBLD, HNRNPA3, TRIM2, NOP53, PRKAG2, RTN3, TBCA, SCIN, RTL8C, CLIC4, SF1, CMBL, PPIB, LDHA, SDHC, GRN, CD81, IGFBP7, SERPINA1, MT-CYB, ALDH2, CAPN2, SRSF5, RPSA, TMED9, PGRMC2, TMEM255A, APRT, ARF1, PLCG2, CEBPD, MYDGF, PTGR1, GSTA1, CD46, GAS6, NACA, TST, SPTBN1, TLE5, ZNF207, RSRP1, FAM120A, GPNMB, LMAN2, CALR, CLU, ITPR2, PARK7, TOMM6, COX6B1, IDH2, SRRM2, SCARB2, RRBP1, MT1E, GSTP1, ANXA5, ATP5IF1, GCSH, CHD9, MGAT4B, TIMP1, TMX4, EDF1, IGF2R, LGALS3BP, SCAF11, KDELR2, SDHB, ATP6V0A4, CNDP2, CA2, LMAN1, TSTD1, MT-ND2, RCN2, SLC6A13, RPL23, CYSTM1, GLG1, MT1X, PTMA, HSPA5, FTL, RPN2, CRTAP, GNAS, GRHPR, DAB2, CNIH4, CTSA, KGD4, CTSD, NDUFAF3, MACF1, H3-3B, IMPA2, TMSB4X, COX14, MRPL34, ATP6V1A, PRKAR1A, BST2, RPLP0, FABP3, RPL32, PDZK1IP1, GCC2, MRPS6, ATOX1, TNRC6B, SEPTIN11, ACSL1, FAM3C, MT1F, FIS1, MUC1, HLA-DPB1, ESD, LPP, SCP2, PCNX4, DNAJB6, AKR7A2, PRP4K, IFI30, SMDT1, APOM, TBC1D1, RRAGD, ESRRA, IVNS1ABP, SRSF2, ARHGDIA, MARCKS, AZGP1, BDH2, HNRNPA2B1, TBC1D14, PPP2R1A, LGALS1, CCND1, CLNK, ARPC5, VEGFB, GLRX, MET, PRAP1, ZNF292, TMSB10, SPARC, ATP5F1B, TSC22D1, BKGD, C1QBP, ATP5F1E, AURKAIP1, DEFB1, OGA, ECH1, MT-ND6, RIDA, IFITM2, GNB2, ATP5MF, AQP1, TMEM101, YWHAH, ACAA2, ARHGAP18, CANX, COTL1, SPARCL1, WIPI2, TFCP2L1, HLA-DRB1, IL32, COX7B, PVALB, TMEM50A, DHRS4L2, ARLN, VIM, SDCBP, NFE2L1, PLPP3, PFN1, G0S2, PLOD2, CALU, VAMP8, MT-ND3, CTSB, AKR1A1, MBNL1, MTDH, CIRBP, ZBTB20, ZNHIT1, LGALS3, SFPQ, DCXR, PDCD4, BRK1, VEGFA, HNRNPR, HIPK2, ATP6AP1, SYNE2, SLC38A1, SOD2, RPS26, TUBB, S100A6, BHMT, ANAPC11, S100A13, ATP1B1, SPP1, MT2A, TMEM213, P4HB, DDX17, LGMN, SELENOW, MT-ND5, QDPR, PPA1, CLTRN, TMEM256, ST3GAL4, VMP1, RAP1B, REEP5, ITM2B, CKB, NPTN, MME, PKM, ARPC1A, CD151, UXT, GOLM1, SAT1, TIMP3, GPBP1, MGST1, TM9SF2, TMEM59, CFLAR, PLEKHB2, ST13, HSP90B1, PLIN2, KIF21A, S100A11, ZFP36L2, MT-CO1, SPCS2, ACADVL, KTN1, GOLGB1, HNRNPH1, WASF2, APP, CA12, EEF1B2, PIM3, MT-ND4L, TXNIP, SOX4, LDHB, ALKBH7, NKTR, COX8A, CFDP1, LSM3, CD74, TTC3, NNT, SPCS3, MT-ND1, AK4, TOMM5, RHOA, RPS3, DYNC1H1, HLA-DPA1, GLYAT, MAN2A1, CYB5A, YWHAZ, PRDX6, SERF2, BLOC1S1, CYCS, FKBP1A, IRF2BP2, MSRA, COX7C, CHD4, PLAAT3, VKORC1, TUBA1B, OGDHL, RPS27L, GLS, SLC25A39, BOD1L1, ACTR3, PRRC2C, HMGN3, UQCRQ, ATP6V0C, MT1H, RAN, DDX39B, LUC7L3, PAPOLA, RAB13, DDC, RPL7, DPEP1, MIOX, DNPH1, TMEM176B, HNRNPU, TLN1, NDUFB1, NDUFS6, AIG1, PERP, SERINC1, PTP4A2, NSA2, NDUFAB1, PCK1, TPT1, ACTN4, PLEKHJ1, CXCL14, SEC61B, MYL6, COPS9, GPX3, SLC27A2, AKR1C3, ALDH6A1, FUS, SLC25A4, NIT2, GDF15, HLA-E, RBMX, RPS7, NEDD4L, C12orf57, PEPD, DUSP1, UQCRC2, ATP6V0D2, CHMP2A, IFI27, PRODH2, UBC, ACSM2A, FNIP2, GSTA2, SPINT2, U2SURP, CSNK2A1, ANXA4, LIMA1, THSD7A, RPL28, LAMB1, MPHOSPH8, DPYS, M6PR, ALDOB, NDUFB11, PAH, TMEM106C, DYNLRB1, JAK1, KIF5B, MYH9, FNDC3B, SHMT1, ARL6IP5, SDHA, SERINC3, MRPS5, CAMTA1, RPS2, NDUFA12, PRR13, PDIA3, SLC44A1, BSG, NFE2L2, FBP1, UBB, GLRX5, KPNB1, ARHGAP29, ATP1A1, RPL14, NDRG1, LMNA, PSMB8, HLA-A, AKR7A3, ACTG1, PCBD1, NDUFV2, OCIAD2, MAL, HINT1, CTTN, LGALS2, TM9SF3, ACTB, SLC25A6, HACD3, PCM1, VAMP2, GPI, HPD, NDUFB6, MRPL20, TMEM9B, UBL3, CRIM1, PPARGC1A, MACROH2A1, NUCB2, MINDY2, MT1G, PNISR, RPL31, PGRMC1, LIME1, ACY1, CAP1, BPTF, ATP5MJ, CCPG1, CD24, BTG1, MSI2, CPXM2, RBM25, ANXA2, NQO2, S100A10, NDUFS1, GNB1, ELOB, HNRNPDL, SDC4, NDUFA5, CSNK1A1, SLC3A1, ADGRG1, MAF, LRP2, TGOLN2, GNG11, PTTG1IP, PTGER3, FNBP1L, ZRANB2, SLC16A7, MOB1B, SLC35F5, KMT2E, ATRX, PRDX3, TCF25, ASH1L, C19orf53, PPP1R14B, UGCG, UQCRFS1, MANF, NFIC, SCAND1, LIMS1

Column: mmc2.xlsx-Loop_of_Henle_Distal_cluster-Dataset_S1_Markers_of_non-immune_cell_clusters_from_12_samples_Related_to_Figure_1
Genes (632): TCEA3, NFE2L1, TUBB2B, CA4, LIMS1, GNAS, MUC15, SELENOP, SERPINA5, PTS, SERPINB6, TFDP2, AAK1, TIMP1, PEBP1, TP53I3, HCFC1R1, TMSB4X, GADD45B, NDUFA1, COX6B1, TMEM37, PDE1A, SOD1, CLDN16, RPS27A, CD74, IFITM3, ITGB8, NDUFB8, PHPT1, DHRS7, TSPAN12, CA2, PRDX6, GMDS, COX7C, ITGA6, SDC1, MGAT4B, PLCB1, PLAAT4, MRPL20, RNF213, CTSA, BICC1, UHMK1, PLPP3, SLC38A1, RPL26, PPARGC1A, RTN4, NDUFB11, ARMCX3, CST3, TMEM38B, IMMP2L, CCDC198, C19orf53, SUMO2, SUCLG2, HEBP2, H1-10, MRFAP1, MRPS24, PSMB8, HLA-E, BCAM, TACSTD2, OSBPL1A, SFRP1, NDUFS7, ATP6V1A, ZNF292, CPXM2, PRKAR1A, GLS, ANAPC13, PARK7, PPP1R14B, NDUFC1, SCAND1, TBC1D1, VAMP8, NME4, IGF2R, ATP5PD, ACO2, SAT1, COA3, TCEAL3, HINT2, DDX5, AURKAIP1, S100A2, MAN2A1, MECOM, ALDH1A1, SLC25A39, AQP6, SLC44A1, NDUFB7, LAMP2, POLR2L, ID2, MARCKS, UQCRB, CPVL, NDUFS4, PLPP5, DAD1, COMT, RSRP1, SUCLG1, RPS29, RIC3, IFT22, SOX4, ATP5IF1, FOS, S100A4, APLP2, MRPL41, WWC2, HSPA1A, ATP5PF, MRPL40, UQCRFS1, DMKN, TSPAN5, IGFBP2, ZBED11, RPL7, CFAP298, ZNF44, ADGRG1, CLCN5, CLDN7, HDDC2, NDUFB5, THSD7A, EIF4EBP2, PCP4, CPEB4, PTGER3, ATP6V0E1, FXYD2, SNRPN, LGALS3, NPC2, PLAU, LUC7L3, RPL10A, NDUFB6, BCL7C, CRTAP, RAB25, TOB1, CFAP68, TCEAL4, BHLHE40, RHOA, CXXC5, EDF1, MOB1B, TOMM7, COX8A, LDHB, SMS, MGAT4A, FABP3, AKAP9, ADGRF5, RASSF7, MT-ATP8, UBB, DBI, SDHD, GPNMB, EFHD1, RPA3, C12orf75, HLA-C, IER2, CA12, PCSK1N, CPM, GABARAPL2, CCND1, GPX3, PLAAT3, SBDS, KDELR2, RPL24, CYB5R3, PIM3, IFITM2, NDUFB3, ARID1B, ATP5MJ, SLC12A1, H3-3B, TMEM238, NNT, CHL1, STMP1, ESRRA, TMA7, CYB5A, EMX2, HMGN3, CLINT1, ELOB, MT-ND4, SOD2, COX5B, TAGLN2, CLCNKA, SEC11C, HSBP1, HOXB7, S100A6, MYH9, BAG1, CLDN4, SLC3A2, CHP1, OGA, COX5A, PRDX3, ACSL4, MANF, NDUFV2, EPHX2, SAP18, GAPDH, TCEAL9, ATP5MC3, GAS6, RAB2A, CHCHD2, GSTP1, MT-ATP6, EPS8, NDUFS3, GDF15, DCDC2, TUBB, SPAG16, HOXB2, HNRNPH1, HIBADH, UBL5, UXS1, CD24, FKBP1A, HMGN1, GPC3, CNN3, FAM229B, MRPS33, ATP6AP2, NDUFB2, KIF21A, TUBA1B, DAB2, SLC18A2, RPS26, S100A10, SPAG9, SUCNR1, CADM1, CLMN, FTL, SLC60A1, HOXD8, MT1E, ETFRF1, ARL3, EPB41L1, ENO1, COX7B, NDUFA13, EAPP, GPI, CHPT1, HLA-B, MAL2, MAP9, CGNL1, CYP51A1, AIF1L, CAV2, KLK1, SMDT1, ERBB4, MRPS6, C16orf89, LAMTOR4, DNPH1, TSPAN33, KCNJ1, MAL, PCCA, SLC16A7, PAPPA2, KIAA1191, JUN, KRT7, APP, TSPAN1, KRT18, RABAC1, CIRBP, RHOC, MSI2, SOD3, CBX5, IFI30, B2M, CYSTM1, TOMM6, MT-ND1, SMIM30, TMEM72, FAM3B, CALD1, BST2, MPC1, BEX4, VMP1, BACE2, RAP1B, CNIH4, MYL6B, GSN, SPINT2, MT-ND6, NDUFAB1, SRP14, KCNJ16, IER3, MMP24OS, ATP1B3, RPS12, MOCS2, NDUFB10, DMAC1, PDXK, PRR13, SKP1, ARHGAP24, TMEM141, DST, LGMN, METRNL, MGLL, SPTBN1, TSTD1, WIPI2, COXFA4, VPS13C, FNDC3B, SEPHS2, SULT1C2, ATP6V0D2, MRPL33, ATP6V0A4, PRDX2, VEGFA, ACP3, CBX1, ATP5MC2, PLEKHB2, HSD17B10, MT-CYB, NDUFS6, NDUFA5, NUDT4, CLCNKB, PPP1R1A, TMEM14B, LPP, ZBTB38, EPCAM, PARD6B, HIGD1A, MTURN, LAMB1, CTNNB1, CTNNAL1, PSAP, RPS4X, INSR, NKTR, H3-3A, SYNE1, TMSB10, EEF2, CSRP2, NAA20, MPC2, WFDC2, PKP4, ACAA2, PIK3R1, CASR, PGRMC2, CTSF, RPL21, RHOBTB3, POP5, GSTM3, WSB1, YBX1, FKBP4, AP1M2, EIF3K, ADIRF, UCHL1, CLDN10, SPARC, SCOC, SCNN1A, CXCL14, CRIP1, PPCS, BUD31, ITM2C, UQCRH, NDUFAF3, ZCRB1, BDH2, FOLR1, MRPL57, MT-ND3, PRXL2A, CTTN, ANP32E, DUSP9, TECR, PTBP3, TSPAN8, COBLL1, KIF12, NOL7, PTH1R, SLC3A1, ATP5MC1, FIS1, PNKD, MGST2, COPS9, TMEM14C, MBNL1, PVALB, MT1G, PRDX1, NDUFC2, H1-2, DDAH1, ANK3, MUC1, WNK4, ADH5, MT-ND2, TMEM52B, CTSD, DEPTOR, NUCB2, DDX17, HNRNPA1, TMEM160, SUB1, TMEM59, KRT10, GNG11, GLTP, NFIA, CD63, ALDH2, DYNLT3, HLA-DRA, COL6A1, COX6C, EIF1B, KNG1, ATP5F1D, NEDD4L, NDRG1, TMBIM4, GTF3C6, CITED2, EGR1, DSTN, VIM, NDUFA7, ATP5PO, XPA, ST3GAL4, DSG2, GNAI1, TFAP2B, SLC22A2, CEBPD, ERH, ATP5MF, TMEM230, NUCLEOLIN, PPFIBP1, NDUFB1, BBOX1, COX20, TNFSF10, GLRX5, IRX2, HPRT1, NDUFA2, ITM2B, SMIM19, NDUFB4, IVNS1ABP, SPARCL1, CISD1, MRPL36, APOE, GTF2H5, RPS2, CLDN19, COL6A2, POU3F3, SNU13, RPS9, EZR, PERP, FTH1, BTG1, TMEM101, MAGEF1, PTMA, AGPAT2, EIF4A1, CETN2, PRCP, EEF1E1, TSPAN6, NDUFA11, WDR83OS, WLS, EID1, PDCD4, TIMP3, ANAPC16, NAA38, ATP6V0C, TRAPPC6A, PPDPF, ACAT1, MACF1, PNRC2, ABLIM1, PIGR, NDUFB9, ESRRG, TCIM, TMEM255A, SCD5, MORN2, FNIP2, PRDX5, ATRAID, SLC16A12, MT-ND4L, NICOL1, CLDN3, WNK1, MT1X, UMOD, SPCS1, S100A13, NUCKS1, KGD4, HSP90AA1, ARL6IP1, STMN1, PCDH9, BEX2, TIMM8B, TAF7, ZNF207, NFIB, DNAJC19, HBB, ATP1B1, TNFRSF12A, CHMP2A, H4C3, PLEKHA1, DDX24, CBR1, HLA-A, CYS1, PLCG2, KCTD1, NR2F2, CTSB, FOXP1, UFC1, P4HB, ITGB1, UQCR11, VAMP2, H1-0, PRSS8, FGL2, ELF3, HSPA2, LSM3, RPS19, MYL12B, BRI3, YBX3, HSPA1B, TBC1D14, GRN, NTRK2, FKBP3, MT-ND5, NUPR1, BEX3, FOLR3, VAV3

Column: mmc2.xlsx-Collecting_duct_cluster-Dataset_S1_Markers_of_non-immune_cell_clusters_from_12_samples_Related_to_Figure_1
Genes (625): ATP6V1C2, CYSTM1, RPL32, RANBP2, PLAAT3, NFE2L2, SPINT2, DSTN, GTF3C6, OGA, RNASEK, HLA-DRA, ATP5IF1, FNDC3B, ST3GAL4, SAP18, IGF2R, CLDN3, DZIP3, COX6C, NDRG1, ATP1B3, ATP6AP2, TUBB, TMED4, NFIA, PTGES3, PLS3, PDCD4, MICOS10, ABCB1, CALB1, TXN, HDDC2, NUCB2, COX8A, TMBIM4, ACTB, RHOBTB3, FKBP1A, HMGCR, IFI30, RNF213, TUBA1B, LITAF, ATF3, H4C3, COX14, SNX2, TSTD1, TIMP1, ID2, SLC3A1, CAMK2N1, SLC16A7, COX4I1, SUMO2, CTSB, WNK1, GPNMB, PGRMC2, B2M, GTF2H5, COX20, CISH, RPS21, NKTR, ARG2, MBNL1, ZNF207, EEF2, RCAN2, PLAAT4, PLEKHB2, TWSG1, GPR160, RCAN1, NUPR2, AQP6, UQCRB, HLA-DRB1, GLTP, PRDX5, SNU13, NEDD8, FTL, SLC66A3, NDUFC2, DAB2, FUS, JUN, LUC7L3, MORN2, VIM, LIMS1, CD59, MT-ND6, INSIG1, RDH10, UTRN, P4HB, UQCRH, NDUFA2, ATP1B1, DDX17, SCNN1A, CTSH, BLVRB, PAPPA, CRIP2, ALDH1A1, IL18, NFIB, RPL26, ARL4D, RPS14, AQP2, NICOL1, ARHGAP18, HSD11B2, FUCA1, TMEM14B, ZFP36, CMBL, FOLR1, GRN, JUNB, ATP5MJ, UBB, SGPP2, TACSTD2, RPL21, NDUFA1, HMGN3, UBL5, HMGN1, ANK3, WWTR1, ACO2, PRSS23, UAP1, CPVL, RPL15, IRF2BPL, RPL9, GABRA2, UCHL1, SMIM22, LAMP2, MT-ND4L, SPPL2A, IER3, MSI2, RPS26, SERPINB6, YWHAE, LMNA, IDI1, ID4, CTSA, TOX3, RPL34, COX7B, TBC1D14, ATP5MF, DST, TBX2, HLA-E, TCEAL3, HOXB7, RTN4, RTN3, GATA3, FXYD2, MMP24OS, SMDT1, S100A2, COX6A1, H1-0, IER2, BEX4, CYCS, MT-ND5, GPI, GSN, NNT, MAL, PARK7, KIAA1191, SCNN1B, H1-10, AOC1, FGL2, ZNF44, SDHD, AP1M2, RPS24, ZNF503, BHLHE40, BMPR1B, ATP6V1G3, ERLN, EIF4EBP2, PTMA, ESRRA, COA3, SQLE, ERBB2, TIMP3, KRT19, COX16, SAT1, TMED5, RAB11FIP1, TMEM101, PTGR1, PLPP3, TCEAL9, YBX3, ATP6V1F, RRAD, TPM1, YWHAZ, CD82, NPEPPS, SPTBN2, MAN2A1, HSPA1A, ID1, ZFP36L1, HS6ST1, WFDC2, CPXM2, MXRA5, ERP29, LHX1, HSPA1B, PTBP3, GADD45B, MT-ND2, OSBPL1A, TECR, S100A6, KCNJ1, PPP1R14B, ADM, MECOM, KIF21A, JUND, NFE2L1, GSTM3, RPL31, BST2, ANAPC11, TMEM255A, MYH9, NAA20, GLO1, DDIT3, SULT1C2, RALBP1, SLC44A1, TACC1, RPS9, VAMP8, CRIM1, ATRAID, DUSP1, ITGB1, LGMN, CYBA, CD9, CALD1, ASAP2, COBLL1, CXADR, LRPAP1, TMEM35B, PCSK1N, PVALB, MT1X, CPEB4, BEX3, C12orf75, NDUFB8, MIF, PNRC2, CLDN4, EZR, GAS6, IER5L, HSP90AB1, FKBP3, PARD6B, FTH1, RPS25, LAMTOR4, CCDC50, TMCO1, LGALS1, TOB1, UGCG, RPL41, CYP51A1, HLA-B, SERINC2, DAZAP2, PSAP, SCIN, DCDC2, CADPS2, ZCRB1, IGFBP7, CCND1, PIGR, TCEAL4, HEBP2, COX7C, SCAND1, CAB39, FAM3B, NDUFS5, RASD1, HPRT1, CHCHD2, UQCRFS1, TNFRSF12A, EMX2, CTSD, SLC5A3, RPL22, GABARAPL2, PPCS, SYNJ2BP, HLA-DPB1, HLA-A, AIF1L, GPX3, BACE2, S100A11, TMEM141, DDIT4, WIPI2, ASAH1, HES1, PLEKHA1, SPAG9, F11R, IQGAP2, RPL23, MTURN, TPD52, HSBP1, COL6A1, CLCN3, CDK2AP2, NDUFB5, CLCNKB, H3-3A, RPS29, VMP1, HMGCS2, FXYD4, NDUFA11, H3-3B, LAPTM4B, ADGRF5, CRTAP, COX5A, NUPR1, MNS1, IGFBP5, CDH16, NBDY, EMX1, SRI, TMEM213, ACSM3, MT2A, BTG3, SELENOM, ITM2B, RPS27A, KRT7, ACSL1, JPT1, TOMM7, RPS11, CLNK, NDUFAF3, EGR1, PLLP, BKGD, NR0B2, PFKFB3, CLDN8, NDUFA6, AQP3, NDUFB9, HOXD8, RHCG, NDUFB11, SPCS1, SERINC3, SOD2, NDUFB3, CHCHD10, GDF15, MOCS2, MPPED2, HMGN2, DECR1, NDUFC1, PCCA, ANP32A, KCNJ16, CLDN7, EFHD1, ID3, EIF3K, IGFBP2, RPS12, ATP1A1, RPL7, CLN5, TAGLN2, HIGD2A, RRBP1, PRPS2, COMMD6, TNRC6B, PTGER1, MSMO1, TMEM50B, MUC20, REEP5, GTF2A2, TMEM52B, TOMM6, COX6B1, MT-CYB, NDUFA13, TMEM59, ADH1C, NCKAP1, NUCKS1, RPS23, RPS27L, LIMA1, MUC1, PPDPF, OSBPL8, VDAC1, BTG2, PCNX4, ADGRF1, DAD1, FABP3, SLC26A7, KRT18, PYURF, PNKD, INSR, PRR13, TMA7, SCNN1G, SLC18A2, NR4A1, PLPP5, KGD4, PNP, PPARGC1A, PIM3, CD63, HSPA5, HIGD1A, TPM4, MYH10, SUB1, HOXB8, YPEL5, FAM107B, BNIP3L, TSPAN6, SNRPN, MRPL57, COX17, BBLN, ARPC1B, ATP5PD, PTPN13, RPS3A, TSPAN1, GNG11, CD74, DNAJA1, MT-ATP8, ATP5PF, COL6A2, MGP, CDH1, RPS4X, UQCR10, ACTG1, EXOSC7, SOD1, ATP6V0C, ANXA3, RPL27A, RSRP1, CDA, CEBPD, GLRX5, BCAM, CYS1, APOE, SMIM5, CLU, CLCNKA, KCTD12, SERPINA5, IFITM2, ROMO1, RPS20, HEBP1, SLC25A25, FNIP2, ZNF593, GIPC1, LSM3, ELF3, VEPH1, UACA, SPARCL1, CREM, ATP5MC1, HMGCS1, TMED10, IRF2BP2, MGAT4B, RAB25, MRPL33, SCOC, NDUFB2, PHLDA2, HLA-C, TMEM238, VASN, PDZK1, PRDX1, MAL2, GMNN, HSP90AA1, MT-ND3, NDUFB7, SPAG16, H1-2, SLBP, ARHGAP24, ST6GAL1, RBBP8, KRT8, TSPAN5, NDFIP1, PPFIBP1, NDUFA5, CXXC5, COXFA4, FOS, SINHCAF, MACC1, SCCPDH, ZBTB38, DNAJB1, SPP1, TMSB10, COPS9, PRSS8, DSP, BRI3, MT1G, GINM1, PRDX6, PEBP1, OXCT1, EPCAM, VEGFA, NDUFB1, SCPEP1, PIK3C2G, ATP6V0B, ENO1, ATP6V0E1, CAPS, ITM2C, ERP27, ARL6IP1, PXK, CCPG1, CFLAR, SLC3A2, CREBRF, GATA2, RPL24, GSTP1, RPL14, GPRC5C, IFITM3, SKP1, S100A13, CKB, CAPG, KITLG, SPTBN1, ALKBH7, SMIM24, BEX2, HADHB, MGST2, RPL10A, CDKN1C, CYB5A, WDR83OS, DDX5, DMKN

Column: mmc2.xlsx-Fibroblast_Myofibro_cluster-Dataset_S1_Markers_of_non-immune_cell_clusters_from_12_samples_Related_to_Figure_1
Genes (634): FNIP2, TPM2, GLRX, TUBA1A, TMSB4X, DEFB1, PLXDC1, RPL13A, SLC25A5, CRYL1, NDRG1, CD99, CDH16, LAMP2, PLEKHA1, TMSB10, WSB1, RPL21, RABAC1, AP2M1, RPL5, TIMP2, ANP32B, LMNA, IMPA2, ADH5, CAVIN1, TMEM213, FRZB, NRP1, HINT1, TOB1, MARCKSL1, ATP5MC1, RPL36AL, ROCK2, SLC44A1, CHCHD10, EDNRA, CEBPD, PKM, MGP, PVALB, RPS3A, ARHGDIB, TSPAN5, MPG, CD9, CPD, H3-3B, RAC1, SPARCL1, MCAM, HSPB1, RPL6, FERMT2, NR2F1, NDUFA10, FXYD6, SCIN, SEC11C, OCIAD2, HNRNPA3, IFI27L2, CKB, RPL7, MT-CO1, UTRN, JUNB, LIMA1, ATP5F1B, RPL10A, SKP1, PDGFRB, LGMN, ALDH1A1, DBNDD2, IGFBP4, SEM1, ROCK1, ITGB1, CAP1, H2AJ, COX5A, KCNE4, MT-CYB, TCEAL4, SLC3A1, COX4I1, CD74, CSRP1, CD151, TAGLN2, RPL3, MAP3K20, CAPZB, APOE, PIM3, CST3, PLEKHJ1, FABP5, LGALS1, RSF1, PLOD2, RWDD1, ESRRA, EPCAM, MYLK, NAP1L1, GPI, RCAN2, ZFP36L1, PPIB, EIF4A2, SLC16A7, SDHA, NDUFC1, MRPS6, ARHGEF17, EPB41L2, MSI2, PPP1R12A, COL4A1, BSG, DYNLL1, KLF9, CAV1, KLHL23, BCAP29, ST3GAL4, SLIT3, PNRC1, BTG1, MIF, ERH, MPC1, PABPC1, FXYD2, KLK1, ARHGAP18, CA12, CYGB, CSRP2, UQCRH, HSPD1, RSU1, GJC1, CYB5R3, SLC35F5, SLC20A1, PSMB1, TMBIM6, TBX2, KRT18, ACTN1, RPL23A, GADD45B, TIMP3, ITGA1, TMEM50A, HMGB1, STEAP4, PDHA1, NUCLEOLIN, ARL6IP4, COX7B, CPE, CIRBP, NCOA7, TNS1, MPC2, GOLIM4, PRKG1, HMGN2, CTSA, MAL, TINAGL1, RPL29, SERPING1, HNRNPA1, ID4, ZFP36L2, VPS28, PRDX3, NACA, COL4A2, LPP, VCL, IFITM3, PSMC5, TPPP3, PTBP3, MRFAP1, SEPTIN7, CLIC1, SPINT2, FTH1, COX4I2, GPNMB, MYH9, METRNL, ATP6V0C, NFKBIA, EBF1, FILIP1L, ATP5MK, EMP3, RPL30, NOTCH3, ATP6V0A4, ATP5F1A, PAWR, HNRNPR, IER5L, YWHAQ, RAP1B, APLP2, MGAT4B, CHURC1, HNRNPDL, CYB5A, NUCB2, MORF4L1, MYO1B, GABARAPL1, MT2A, PGK1, RPL18, GOT1, XRCC5, ANXA6, CCND2, CLU, SERPINH1, OAZ2, JUND, PAIP2, EPAS1, COX7C, S100A13, CRISPLD2, LAMB1, EVA1B, PRCP, MT-CO3, UACA, ARID5B, CMBL, COA3, C11orf58, RPL10, ACAT1, VDAC1, KCNJ8, THY1, CALD1, IFITM2, LGALS3, PPP1R14B, GSN, COPS6, IK, NRARP, CCDC102B, ATP6V0D2, SYNPO2, PSAP, PPARGC1A, ATP1B1, ECI2, HNRNPK, CTSD, COL1A2, CPEB4, NNT, A2M, TRIR, CPM, ATP6V1F, CAMK2N1, RPL32, HNRNPM, PLS3, TAF7, KANK2, DDX5, SLC38A1, SEPTIN2, RNF213, AQP6, PGRMC2, PTMS, KRT8, ITM2C, TAGLN, ECI1, MT-ND2, EEF1D, PTMA, ATP6V1A, RPL7A, CEBPB, MEF2C, SDC4, COX8A, DSTN, PRSS23, THRAP3, UBA2, LGALS3BP, PCCA, CRIP2, ARPC5, CRIP1, ATP6V0B, ACSL1, UQCRQ, CYBA, RRAS, ZFP36, CD81, VEGFB, SUMO2, LDHB, THSD7A, MPRIP, C12orf75, PSME2, ANXA4, DDX46, PYURF, ARF4, ATP5MG, PLCG2, GEM, KLF6, ACTB, AKAP12, PMEPA1, NIPSNAP2, UBC, RTRAF, EIF3G, NR2F2, TFPI, FLNA, RPL12, CALM2, SELENOM, IDH2, CCT7, CAVIN3, ANXA1, RPL35, CLIC4, HLA-DRA, MAGED2, SUCLG1, S100A6, EPS8, HIF1A, BRI3, UQCR10, WIPI2, DEK, ENO1, FOS, CALU, CPXM2, TXN, RBM47, PHYH, SIVA1, COX5B, CNDP2, ITGA6, IVNS1ABP, SOD2, HES4, GNG11, FABP3, TSC22D3, GYPC, GDF15, PFDN5, ADGRG1, EDNRB, RHOA, ID3, G0S2, RPL14, CYCS, ADGRF5, BACE2, HLA-DRB1, ACTN4, TMEM47, MARCKS, IGFBP7, EDIL3, TM4SF1, SPP1, RPS27A, COL1A1, SOD3, RPL19, PRXL2A, PFN1, ARGLU1, LAMTOR5, COL3A1, SEPTIN11, SLC25A39, ATP6V1D, GUCY1A2, MAP4, TPM4, CAV2, PCBD1, BNIP3, RPS3, CNN3, TRMT112, COL6A2, ECRG4, YBX1, RGS5, MT-CO2, COXFA4, PCM1, SLC3A2, RNH1, RHOB, PLAC9, JAG1, DDT, MT1X, TBC1D14, LBH, MYO6, TMEM255A, EHD2, C11orf96, SELENOW, ATP1A1, PLPP3, MYL9, UBXN1, NPC2, ACTA2, S100A10, RRAGD, COXFA4L2, PDGFA, SRGN, CPVL, MGST2, CYFIP2, GUCY1A1, FAU, CNBP, SBDS, NDRG2, TPM3, ILK, MFGE8, ANXA2, BRK1, MT-ND1, ISG15, ATP5F1C, CA2, CISD1, BTF3, GLS, PSIP1, NGRN, VAMP2, EIF3H, DAB2, SNRPD2, MT-ND3, RPL35A, SLC5A3, TRIM2, ARLN, CANX, PERP, CSTB, HERPUD1, PTEN, MYL6, MYH11, HCFC1R1, ARPC2, MT-ND4, ACAA2, SRSF3, RTN4, EIF4A1, RPL13, NR3C1, PALLD, PLAAT3, TSPAN3, OGDHL, FTL, GUCY1B1, ATP5PF, ABCC9, DHRS7, SULT1C2, RPS8, PHLDA1, TIMP1, MOB1B, H1-10, PSME1, ZEB2, INPP4B, FN1, CFL1, GRN, UHMK1, PTGER3, ADIRF, PALM2AKAP2, DLC1, C12orf57, ATP5F1E, CRYAB, BGN, IFI30, TPM1, VEGFA, RHOC, CTSC, STOM, SSB, HADHB, TFCP2L1, TCF4, CRIM1, TLN1, MUC1, BLVRB, PPP1R14A, HIGD1B, MT-ND5, NBEAL1, TMEM101, ATP5MC3, LDHA, CTSB, TMEM141, IFI16, ATP6V0E1, HSPE1, KIAA1191, DKK3, SLC25A4, HACD3, COL18A1, SAT1, NFE2L1, KIF21A, TSC22D1, RPS4X, FSTL1, SPARC, DNAJC8, GOLM1, WASF2, SH3BGRL, HIPK2, GJA4, RPS13, VIM, SLC18A2, ADAMTS1, EID1, CAT, GPX3, RPL15, MAN2A1, SEPTIN4, MT-ND4L, PARK7, PTK2, DSG2, GADD45GIP1, B2M, RPL18A, MT-ATP6, LAPTM4A, NEDD4L, PA2G4, PGF, VAMP8, ACO2, H3-3A, ACADM, PLEKHB2, JAK1, SON, PDLIM1, RPS7, TUBA1B, TERF2IP, EFHD1, CD24, MAP1B, CD36, FILIP1, ISYNA1, UBB, TGFB1I1, INSR, HP1BP3, LHFPL6, ZFHX3, NUCKS1, RBM3, ECHS1, MET, ANXA5, DDX24, RNASEH2C, ID1, CHPT1, RPS9, CDC42BPA, BST2, MYL12A
